Paper: PMC3547067
Gene lists read by software from the paper's tables and supplementary files (Rummagene). Names were converted to human gene symbols, whatever the organism studied; row order is not kept.

Column: pone.0053763.pdf-1-Unnamed_4; pone.0053763.s002.xls-S1_Cultigens-Unnamed_6
Caption: elemental data, as well as corresponding geospatial data for individual cultigens are presented in **Table S1**  Isotopic and elemental data for all cultigens analyzed. (XLS)  Click here for additional data file
Genes (11): BBS9, C12orf57, C2, C3, C4A, C5, C6, C7, C9, PLAC8, SUPT20H
